Gene lists read by software from the paper's tables and supplementary files (Rummagene). Names were converted to human gene symbols, whatever the organism studied; row order is not kept.

Genes (87): CREBBP ERBB2 TOP1 SETD2 AMER1 RARA ZAP70 SMO CYLD FANCA SRC PDGFRB MTOR IGF2R CYP3A4 STAT3 JAK3 LRP1B MSH2 MERTK TP53 ETV6 RB1 DSCAM C8orf34 ARID2 EPHA4 ARFRP1 E2F1 TSC1 NPM1 PTCH1 BCR KMT2C HIF1A CDKN2A ROCK1 SMAD2 TNFAIP3 KITLG CIC NOTCH1 PIK3CG KMT2B RRM1 MS4A1 SMARCA4 RICTOR EML4 EPHA3 FLT3 EPHB2 LIMK1 ETV1 MRE11 PIK3CA ARID1A CCND1 ATR RPTOR HGF KMT2D BCOR ABCC4 MAPK10 FBXW7 EGFR IGF1R ROS1 TYRO3 BLK EPHA5 AXL PTPRD KDM5C ERBB4 TNFSF11 PPP2R1A NEK11 PTEN LRP2 MST1R CSK NFE2L2 TMPRSS2 STK3 PIK3CB
Column: 12885_2019_6025_MOESM4_ESM.xlsx-Additional_file_4-Unnamed_7
Caption: a coverage of more than 100x. The average mismatch rate per nucleotide position was 0.1**4**  Details of all somatic mutations. Coding sequence mutations, amino acid changes, CADD score, ALT read counts and MAF for tumour, pre-surgery plasma, post-surgery plasma, and WBC are listed. (XLSX 42 kb)

Genes (65): CD33 TMPRSS2 PIGF EPHA7 UGT1A9 VHL CDK5 RAF1 SKP2 CSNK1A1 ABCB1 CTCF NOTCH2 STAT3 PRDX4 ENOSF1 E2F1 ERBB3 FGF6 LMO1 BLK XRCC1 MAP3K1 ROCK1 AURKB PTEN NAT1 TSC2 SOCS1 SPOP HCK IDH1 TCF7L1 MAPK9 KDM5C CDKN2B FLT1 CYP2C9 BCL2 DDR1 CYP1A1 FANCC ASXL1 NF1 PBRM1 APC SLCO1B1 ITK MEF2B GINS2 SDHC FZD7 NUP93 ETV4 CDA CCND2 GRIN2A FCGR3A STK3 CARD11 IKBKE MPL RRM1 TOP1 MTOR
Column: 12885_2019_6025_MOESM1_ESM.xlsx-Additional_file_1-Additional_file_1_Overview_of_the_483_genes_present_in_the_Illumina_cancer_gene_panel
Caption: protein-coding genes related to cancer were included in the NGS panel designed by Novogene [2**1**]  Overview of the 483 genes present in the Illumina cancer gene panel. (XLSX 14 kb)

Genes (66): ABCC1 CYP2D6 AR MRE11 CCND3 IDH2 CDK6 TNF RARA BCL2L2 EPHA8 CTLA4 ERBB4 COMT PIK3CA EP300 FGF10 MEN1 TCF7L2 EGF AXIN1 SLC10A2 MAPKAPK2 FANCD2 STAT4 CYP1A2 XRCC4 MAP4K4 NF2 TSHR PTK2 ATIC PDCD1 JAK1 PAK1 HGF TP53 KDM6A PRKAA1 DDR2 LRP1B ACVR1B STK4 SOD2 UGT2B15 CDKN2C IKZF1 SRC ETV5 SDHD WEE1 BLM CD38 SLCO1B3 CASP8 MTRR NPM1 NAT2 RUNX1 GALNT14 BTK CDC73 GNA11 FGFR1 GSK3B FLT3
Column: 12885_2019_6025_MOESM1_ESM.xlsx-Additional_file_1-Unnamed_1
Caption: protein-coding genes related to cancer were included in the NGS panel designed by Novogene [2**1**]  Overview of the 483 genes present in the Illumina cancer gene panel. (XLSX 14 kb)

Genes (63): CEBPA FGFR2 BCL6 IGF1 PDGFRA GNA13 TNFAIP3 EMSY FANCE BRAF AKT1 LRP2 MS4A1 EGFL7 SRD5A2 NCAM1 PRKAR1A RB1 SMAD2 NFE2L2 EPHB1 ROS1 SUFU JAK2 CYP2E1 SOX10 CTNNA1 SLC15A2 GATA1 GSTM1 ABCC2 PIK3CB STAT5A TEK CREBBP AXL ARAF NQO1 CYP1B1 CCNE1 CDK7 UGT2B17 MARK1 FGF14 POLR1G PTPN11 PAK3 SETD2 PLK1 CDH1 MUTYH ERCC1 MAP4K5 CBFB YES1 DNMT1 ETV6 CCN6 IL7R MERTK TPMT FLT4 ATM
Column: 12885_2019_6025_MOESM1_ESM.xlsx-Additional_file_1-Unnamed_2
Caption: protein-coding genes related to cancer were included in the NGS panel designed by Novogene [2**1**]  Overview of the 483 genes present in the Illumina cancer gene panel. (XLSX 14 kb)

Genes (66): CDK1 CBL MAPK1 ATP7A CYP3A4 AKT2 RET CDK8 BCOR PTPRD ARFRP1 MSH2 KEAP1 SLC22A1 SMAD4 SRMS SF3B1 EGFR PRKCA BRCA1 CRKL PDGFRB CYP2A6 B2M ERCC2 EPHA2 SULT1A1 PALB2 ABCC4 H3C2 FANCF NFKBIA SDHA UGT2B7 NRAS TET2 STAT5B INHBA PPARD TYRO3 CTNNB1 CHEK1 CCR4 DNMT3A LYN EPHB2 FGF19 GSTM3 RPL13 SOX2 MYC GNAQ TPX2 CD52 FOXL2 ZAP70 PIK3CG NCF4 GATA2 FGFR3 MCL1 EWSR1 MET JAK3 WNK3 TNFRSF14
Column: 12885_2019_6025_MOESM1_ESM.xlsx-Additional_file_1-Unnamed_3
Caption: protein-coding genes related to cancer were included in the NGS panel designed by Novogene [2**1**]  Overview of the 483 genes present in the Illumina cancer gene panel. (XLSX 14 kb)

Genes (68): CYP3A5 MYCL C8orf34 DOT1L KIT FANCG CD74 RICTOR NTRK1 FGFR4 SLC22A16 PDK1 KRAS MSH6 CYP2B6 TNFRSF8 BAIAP3 TGFBR1 CRLF2 UMPS ARID1A EGR1 CDK12 CBR1 CD19 CDK9 STAT6 NCOA3 ABCC6 MAP2K1 TNFRSF10A GSTP1 NKX2-1 GATA3 FRK PRKCB PIK3R1 SULT1A2 ZC3HAV1 PARP1 CYBA CHEK2 STAG2 SGK1 FGF23 WT1 RPS6KA1 HNF1A RAC2 SOX9 AKT3 EZH2 MAPK10 ATR BRCA2 MDM2 JUN U2AF1 ERG IGF2 MITF SMARCA4 EPHA3 SDHAF1 EPHB3 PPP1R13L BCORL1 GNAS
Column: 12885_2019_6025_MOESM1_ESM.xlsx-Additional_file_1-Unnamed_4
Caption: protein-coding genes related to cancer were included in the NGS panel designed by Novogene [2**1**]  Overview of the 483 genes present in the Illumina cancer gene panel. (XLSX 14 kb)

Genes (68): BRIP1 IGF2R EPHA4 EPHX1 RPS6KB1 SMARCB1 MTDH IRF4 ATRX PHF6 KLC3 TNFSF11 SHH CYP2C19 FGF3 MKNK2 XPC BCR NOS3 KAT6A RMDN2 BAP1 TNFRSF10B ABCG2 CDKN1B TENT5C FGR MAPK14 SDHAF2 CHST3 CAMK2G SLC22A2 TGFBR2 CD22 STAT1 FUBP1 HRAS ALK FANCL MDM4 ARID1B MYCN NCOR1 GSTT1 MAP2K2 PRKDC VEGFA CSF1R CD79A EMC8 CYLD CYP4B1 UBE2I PIK3R2 SULT1C4 RAD50 GPC3 STEAP1 GCK LCK DPYD SPEN CBR3 CDK2 PPP2R1A NTRK2 ZNF217 PARP2
Column: 12885_2019_6025_MOESM1_ESM.xlsx-Additional_file_1-Unnamed_5
Caption: protein-coding genes related to cancer were included in the NGS panel designed by Novogene [2**1**]  Overview of the 483 genes present in the Illumina cancer gene panel. (XLSX 14 kb)

Genes (66): CAMKK2 ADGRA2 MTHFR TSC1 CDKN2A ZNF703 RNF43 CIC MLH1 CD79B CYP2C8 SDHB CSK AURKA BIRC5 CD274 NTRK3 ABL1 SPG7 SMO PAX5 SYK UGT1A1 AMER1 NEK11 DSCAM FGF4 IKBKB RAD51 STAT2 SLC22A6 FKBP1A KLHL6 KDM5A SIK1 LIMK1 HSP90AA1 ARID2 PRDM1 FYN FANCA MAPK8 H3-3A BARD1 PTCH1 IRS2 VEGFB PHKA2 TK1 EML4 STK11 RPTOR TNFSF13B FBXW7 CCND1 NOTCH1 MAP2K4 MED12 XPO1 ETV1 CDK4 MYD88 CYP19A1 GID4 DAXX EPHA5
Column: 12885_2019_6025_MOESM1_ESM.xlsx-Additional_file_1-Unnamed_6
Caption: protein-coding genes related to cancer were included in the NGS panel designed by Novogene [2**1**]  Overview of the 483 genes present in the Illumina cancer gene panel. (XLSX 14 kb)

Paper: PMC6701116
